Gene lists read by software from the paper's tables and supplementary files (Rummagene). Names were converted to human gene symbols, whatever the organism studied; row order is not kept.

Genes (14): CD14, CD19, CD4, CD40, CD69, CD80, CD86, CD8A, CLEC4C, FCGR3B, IL3RA, NCAM1, PTPRC, THBD
Column: jci-136-203540-s266.pdf-2-Marker

Paper: PMC13722399
